Paper: PMC11531637
Source: Rummagene, which extracts columns of genes from supplementary tables. Genes are given as human symbols even where the study used another organism, and not in the table's order.

Column: mmc2.xlsx-Sheet1-Table_S1_Differentially_expressed_DEGs_genes_between_ImmCI_clusters_B_and_ImmCI_clusters_A
Genes (156): ABCA6 ABCA8 ACSM5 ADH1B ADH1C AOX1 APOL3 ASPA ATP8B4 BARX1 BMP5 C3 CA4 CA9 CACNA1G CCL13 CCL19 CCL23 CCL8 CCR2 CCR7 CD1C CD2 CD244 CD247 CD27 CD38 CD3D CD3E CD3G CD40LG CD5 CD69 CD8A CD96 CFB CHRNA1 CLEC10A CMA1 COL10A1 COL11A1 COL2A1 COL9A3 COMP CR1 CRABP1 CTSW CXCL11 CXCL9 CXCR3 CXCR6 CYP26A1 CYP4B1 CYP4F12 DEFB1 DLX2 DNASE1L3 ENTPD3 ENTREP2 F12 FASLG FCN1 FOXG1 GALNT14 GPR171 GPR18 GRP GZMH GZMK HAPLN1 HDC HLA-DOB HPN HS3ST3A1 IBSP ICOS IDO1 IFI44L IFNG IGLL5 IKZF3 IL11 IL12RB2 IL2RA IL33 IL33R INHBA IRF4 ITGA10 ITGAL KCNS1 KERA KIF26B KLRB1 LAX1 LCK LGR5 LIPG LRRC15 MAGEA1 MAGEA6 MAGEL2 MARCO MATN3 MDFI MMP13 MMP9 MS4A1 MZB1 NCF1 NCR3 NDNF NKG7 NKX3-2 NKX6-1 NLGN4X NPTX2 NTSR1 P2RY10 P2RY13 PAEP PDCD1 PLA2G2A PLA2G2D PLEK2 PPEF1 PPFIA4 PPP2R2B PRAME PRKCB PYHIN1 RNF128 SERPINB4 SH2D1A SHANK1 SHROOM2 SIRPG SIT1 SOX11 SSX1 STAP1 TCF21 TLR8 TNFSF11 TNFSF14 TRAT1 UBASH3A VIPR1 VNN2 VSNL1 WIF1 WNT7B XCR1 ZAP70 ZBED2 ZBP1

Column: mmc3.xlsx-Sheet1-Table_S2_Importance_scores_of_111_genes_involved_in_ImmCI_score_calculation
Genes (110): ABCA8 ACSM5 ADH1B AOX1 APOL3 ATP8B4 BARX1 BMP5 C3 CA9 CACNA1G CCL19 CCL23 CCL8 CCR2 CCR7 CD1C CD2 CD244 CD247 CD27 CD38 CD3D CD3E CD3G CD40LG CD5 CD69 CD96 CFB CLEC10A CMA1 COL10A1 COL11A1 COL2A1 CR1 CRABP1 CTSW CXCL11 CXCL9 CXCR3 CXCR6 CYP4B1 DEFB1 DLX2 DNASE1L3 ENTPD3 F12 FASLG FCN1 GPR171 GPR18 GRP GZMH GZMK HAPLN1 HDC HPN ICOS IDO1 IFI44L IFNG IKZF3 IL11 IL12RB2 IL2RA IL33 INHBA IRF4 ITGAL KERA KIF26B KLRB1 LAX1 LCK MAGEL2 MDFI MMP13 MS4A1 MZB1 NCF1 NCR3 NKG7 NPTX2 P2RY10 P2RY13 PLA2G2A PLA2G2D PPEF1 PPFIA4 PRAME PRKCB PYHIN1 SH2D1A SHANK1 SHROOM2 SIRPG SIT1 SOX11 STAP1 TLR8 TNFSF14 TRAT1 UBASH3A VNN2 VSNL1 XCR1 ZAP70 ZBED2 ZBP1
